Source: Rummagene, which extracts columns of genes from supplementary tables. Genes are given as human symbols even where the study used another organism, and not in the table's order.

Genes (20): ARL10, CAPN12, CBLC, CLIP3, FCGBP, FES, FXYD1, GLI2, LY6D, MYBPC3, NKPD1, OTOF, PLPP7, PNPLA7, PRX, RTKN, SLC39A4, TYROBP, ZAN, ZBP1
Column: 1746-1596-9-66-S1.docx-4-Gene_Symbol_Symbol
Caption: #9806 containing complete protease inhibitors (Roche), phosphatase inhibitors (Roche), 5 mM DTT (Sigma) and **1**  Additional file 1: Figure S1The effect of sequencing depth on the accuracy of methylation level estimation. For each level of sequencing depth, the methylation of all the CCGG sites involved was showed (S0h on x-axis and S24h on y-axis). As the sequencing depth increases the Pair-wise correlation coefficient increases, which indicates that the sequencing data is more believable. Figure S2. The overall methylation of each chromosome of primary A549 cells. The mitochondrial genome and Y chromosome show significantly high methylation level. The average methylation level of other chromosomes is approximately 20%. Figure S3. The methylation level of CCGG sites with 30+ reads in S4h, S12h, S24h and S4d compared with S0h. The Pair-wise correlation coefficients are showed and a similarity between cells before and after EMT is observed. Table S1. List of antibodies used for western blot. Table S2. List of primers used for qRT-PCR. Table S3. List of Index used in second-generation sequencing. Table S4. Summary of second-generation sequencing data in MSCC-seq. Table S5. The top 20 genes with the highest and lowest average methylation level around TSS region  Click here for file

Paper: PMC4108085
